Source: Rummagene, which extracts columns of genes from supplementary tables. Genes are given as human symbols even where the study used another organism, and not in the table's order.

Genes (10): PDCD2 IMPDH1 PRPF31 RP9 CRB1 TULP1 RP1 PRPF8 RP2 RHO
Column: pcbi.1010661.pdf-2-Residue_Position

Paper: PMC9744295
